Gene lists read by software from the paper's tables and supplementary files (Rummagene). Names were converted to human gene symbols, whatever the organism studied; row order is not kept.

Genes (7): GAPDH, IL4, IL17A, IL10, IL6, IL18, IL2
Column: ADVS-12-e01665-s001.docx-1-Genes

Paper: PMC12499492
